Gene lists read by software from the paper's tables and supplementary files (Rummagene). Names were converted to human gene symbols, whatever the organism studied; row order is not kept.

Genes (8): CTCF, CTCFL, ERG, FLII, ETS1, ETV1, GABPA, SPI1
Column: fchem-11-1269911.nxml--Transcription_factor
Caption: listed the specific enrichment counts of the two groups and tested their mean values (**Table 5**)  The average of Top ten enrichment of known transcription factor binding motifs in irradiated and control groupsSpiBPU.1GABPAFli1Etv2ETV1ETS1ERGCTCFBORIS

Paper: PMC10720751
